Source: Rummagene, which extracts columns of genes from supplementary tables. Genes are given as human symbols even where the study used another organism, and not in the table's order.

Genes (5): CD19, CD33, ITGA5, NCAM1, PTPRC
Column: CAM4-5-3051.nxml--Antigens
Caption: of each surface antigen in the GM and non‐GM groups is shown in Table **2**  Antigens in granule myeloma cells and nongranule myeloma cellsGranule myeloma groupCD19CD33CD45CD49eCD56

Paper: PMC5119959
